Paper: PMC6918915
Gene lists read by software from the paper's tables and supplementary files (Rummagene). Names were converted to human gene symbols, whatever the organism studied; row order is not kept.

Column: jnd-6-jnd190415.nxml--Gene
Caption: and usually extending over years towards transmurality and to other myocardial segments (i.e. septum) (**Table 2**)  Most common muscular dysthrophy genes associated with cardiomyopathyDMDDMPKZNF9LMNATTN
Genes (5): CNBP, DMPK, TTN, LMNA, DMD
